Paper: PMC4465787
Gene lists read by software from the paper's tables and supplementary files (Rummagene). Names were converted to human gene symbols, whatever the organism studied; row order is not kept.

Column: v1.xml-Table_1-gene
Genes (15): IL1RN TLR1 LY96 IL1RAP TLR3 TLR2 TLR6 TLR4 IL1R1 TLR7 TOLLIP TIRAP TLR5 TLR9 IL10
